Paper: PMC5176321
Source: Rummagene, which extracts columns of genes from supplementary tables. Genes are given as human symbols even where the study used another organism, and not in the table's order.

Column: pone.0168899.s001.xlsx-Arkusz1-List_of_primers_used_for_microarray_validation
Caption: of each primer, and 280 ng of the cDNA template. Oligonucleotide primers (presented in **S1 Table**)  Primer sequences for microarray validation with RT-qPCR(XLSX)  Click here for additional data file
Genes (12): SLC6A18, CD36, LGALS3, CD1B, SRSF7, GP9, NFATC1, PAPOLA, SERPINB12, TLR7, AIF1L, SYK

Column: pone.0168899.s003.xlsx-cecal_tonsils-P1_P2
Caption: S2, and P2 and S2. The complete list of common genes is presented in **S3 Table**  Common and specific genes between different experimental groups of chickens injected with prebiotics and synbiotics in ovo.(XLSX)  Click here for additional data file
Genes (12): LAD1, COL1A2, PLEKHB2, GPD2, RPL27, UBB, LMO2, RPLP1, PHF3, TMEM184B, GPNMB, MSMB

Column: pone.0168899.s003.xlsx-cecal_tonsils-P2_S1
Genes (18): CUZD1, MUC13, TP63, CALHM6, GZMA, RPL23, NT5M, VPREB3, CNRIP1, SERPINB5, HOXB4, ARHGAP24, MILR1, SP2, ATF7, RGCC, SYNGR3, B3GNT7

Column: pone.0168899.s003.xlsx-cecal_tonsils-P1_P2_S1
Genes (6): G3BP2, RPL27A, MICOS10, LGALS3, TUBA1C, AGR2

Column: pone.0168899.s003.xlsx-cecal_tonsils-P2_S1_S2
Genes (6): CD1B, RBM38, SLC6A18, FBXO5, SLC6A9, HIVEP3

Column: pone.0168899.s003.xlsx-cecal_tonsils-P1_P2_S1_S2
Genes (5): SERPING1, PAPOLA, OGT, ANKS4B, RPS29

Column: pone.0168899.s003.xlsx-cecal_tonsils-P2_S2
Genes (7): HVCN1, SYK, NECAP2, ABCG1, TLR7, NFATC1, FANCG

Column: pone.0168899.s003.xlsx-spleen-P1_P2
Genes (5): MICOS10, LGALS2, RPL6, SCRN3, LRRC4C

Column: pone.0168899.s003.xlsx-spleen-P2_S2
Genes (10): SP2, BAHCC1, RPS29, EVI5L, OR8U1, USF1, APOA1, TNFRSF14, TCIRG1, RPLP1

Column: pone.0168899.s003.xlsx-spleen-P1_P2_S2
Genes (9): NRXN1, SERPING1, PAPOLA, RPL27A, GJA1, OGT, LGR6, CNTN3, TUBA1C

Column: pone.0168899.s003.xlsx-spleen-P1_S2
Genes (8): UBB, G3BP2, PNRC1, CLIC2, IGF1R, COL1A2, MFSD2B, NR2F2

Column: pone.0168899.s002.xlsx-cecal_tonsils_-_prebiotic_1-Symbol
Caption: A complete set of DEG is reported in **S2 Table**  Differentially expressed genes (DEG) in cecal tonsils, spleen, and large intestine of adult chickens injected with prebiotics and synbiotics in ovo.(XLSX)  Click here for additional data file
Genes (90): RYR2, SUMO2, ZNRF1, MAOB, SH3GL1, MED22, GJA1, MSMB, RPL27, CLIC2, MICOS10, TMEM184B, MLXIP, CCKAR, SPEN, DNAJB5, RPL18A, GDF10, NKD1, GEM, USP28, AQP1, JHY, MRPL21, GPD2, RRBP1, TUBB2B, PAG1, APLP2, JAM2, CCNI, PAPOLA, MRPS7, AGR2, PIM1, KCNS2, GJB1, CHST14, COL1A2, MGA, RAP1A, EPHA7, CD48, RPL27A, S100A9, RREB1, IDH3B, ST3GAL5, NR2F2, SFXN1, HNF4A, RPLP1, CDX1, OGT, PRPF8, LAD1, G3BP2, NDUFB8, UCHL3, GUK1, TUBA1C, UBB, LGALS3, SYNM, TM6SF1, KCNE3, UBE2H, POGLUT3, SERPING1, ANKS4B, SEPTIN9, CHRM2, LMO2, GPNMB, ATF4, LNX2, PHF3, CEP250, MAMDC2, PLEKHB2, RPS29, CACNA1C, NOTCH2, TUSC2, CLTB, CRTAP, PNRC1, CTNND1, WDTC1, RPL6

Column: pone.0168899.s002.xlsx-cecal_tonsils_-_prebiotic_2-Symbol
Genes (251): FANCG, RPL23, BRSK2, PLD4, TNFSF11, TC2N, NFIC, TUBB, TCIRG1, ATP6V0A4, TRAF5, BAHCC1, COMP, NCF1, PBX3, STXBP1, SCNN1A, SLC9A5, RBM38, NFATC1, METAP1D, PRELP, TRAT1, LGALS3, SLC26A4, FSTL5, NLRC3, STEAP1, WDFY4, MUC13, SYNGR3, NRK, PLA2G2E, RFTN2, ZC3H3, TXK, MAPKAPK2, MRPS5, MRPL38, NFAM1, TP63, JAK3, ANKS4B, RPS29, CCR7, SUCNR1, ARHGAP25, GPR174, GPNMB, NOXO1, RPLP1, SACK1B, SLC51B, TSPO2, SRD5A2, KIF21B, CHST4, GPR132, GPD2, PRSS56, CNRIP1, TRPM8, MARVELD3, IKZF1, SLC16A14, PLAC8, ABHD3, CD4, ICOS, TRIM41, POU2AF1, PAPOLA, CD72, ANKRD33B, SPI1, SPTSSB, GZMA, DAPP1, FAM3D, LRRC15, ASPA, MICOS10, VPREB3, ANKRD22, GRAP, FAHD1, CXCR4, EVI5L, CR2, HVCN1, COL1A2, SLC13A2, HCK, MILR1, C8A, MEF2D, NECAP2, HHEX, SH2B2, KRT7, IL18, UPP1, AP1S3, ADAM33, ATP6V1G3, TRPM5, DOK3, FBXO5, MMP9, GLRA3, PHF3, RHOH, APBB1IP, CAPN9, B3GNT7, ARHGAP24, UBB, TTC39A, S1PR4, EMB, FUT7, STK17A, MYBL1, GATA3, RPL27A, SLC43A3, CNTNAP1, LTB4R, ACOX2, IL10RA, TNFSF8, DCSTAMP, SLC13A5, SLC7A11, CTLA4, NUP210, AGR2, B3GALT5, UBASH3A, MS4A15, RHPN1, MRPL15, KCNE2, MAST3, ODF2L, IGSF6, CD1B, USF1, GCNT2, ATF7, SLC6A9, CYP24A1, ABCG1, SERPING1, ABI3, CD180, PLEK, FGFBP1, RNF208, ORAI1, STX11, ARL14, GM2A, PRKCQ, BTK, GALNT9, SOX7, TUBA1C, PSTPIP1, ZDHHC18, RTN4RL2, RPL27, CD1C, HIVEP3, SFRP2, SLC5A9, CD28, ZP3, FSTL4, CXCR5, RASGRP3, G3BP2, CASS4, SLAMF1, KCNA3, GNPNAT1, LMO2, PAX5, PCSK1, TNFRSF18, TFEC, TBC1D32, FYB1, TNFRSF25, TNFRSF14, SYK, LIMK1, GSTA3, RUNX1, LAG3, IKZF3, MSMB, CORO2A, BEST4, LPXN, MYO1G, PRKCB, CARMIL2, TMEM184B, LCN8, CYBB, ATN1, MBD3, SH3BP1, MGAT5B, GNG10, KLHL6, SELP, OGT, DRD5, CALHM6, HSPB1, MEF2B, LAD1, RHPN2, CERS1, DRAXIN, P2RX5, PRCP, NT5M, SLC10A2, GATAD2B, SERPINB5, NCF4, HOXB4, SLC6A18, ZNF638, PLEKHB2, RGCC, DSE, PIK3C2B, LEF1, HBG2, ZNF831, TRIM28, LAMP3, SLC24A4, AOAH, MYO1F, TLR7, CUZD1

Column: pone.0168899.s002.xlsx-cecal_tonsils_-_synbiotic_1-Symbol
Genes (45): MUC13, HIVEP3, VPREB3, AK8, ATF7, CUZD1, SP2, RPL27A, NT5M, GZMA, SLC6A9, RPS29, HOXB4, CNRIP1, RPL23, G3BP2, RGCC, CD1B, PAPOLA, LGALS3, ANKS4B, AGR2, SLC6A18, FBXO5, IRS2, SERPINB5, CTNNBL1, MILR1, NPR3, B3GNT7, MICOS10, SERPING1, SLC41A1, TP63, CHST14, CALHM6, SOX18, RBM38, MMP11, NDUFB8, TUBA1C, ARHGAP24, SYNGR3, OGT, DUSP3

Column: pone.0168899.s002.xlsx-cecal_tonsils_-_synbiotic_2-Symbol
Genes (28): GRAMD4, SERPING1, ST3GAL5, HVCN1, ASB14, HIVEP3, NECAP2, SLC6A9, TLR7, SLC6A18, PAPOLA, CD36, CD1B, RBM38, MEF2C, NFATC1, RNF213, ABCG1, SUMO2, RPS29, CABIN1, ANKS4B, OGT, FBXO5, RNF180, SYK, FANCG, MRPL58

Column: pone.0168899.s002.xlsx-spleen_-_prebiotic_1-Symbol
Genes (35): KEL, TUBA1C, RPL27A, STK31, PAPOLA, MFSD2B, OGT, DPP4, MICOS10, SERPING1, LRRC4C, LGR6, IGF1R, CNTN3, G3BP2, NR2F2, SCRN3, PNRC1, CLIC2, RPL27, XDH, GJA1, SERPINB12, RPL6, SLC8A3, COL1A2, ADAMTS1, LGALS2, PIM1, PPP1R3C, GP9, FGFR3, NDUFB8, UBB, NRXN1

Column: pone.0168899.s002.xlsx-spleen_-_prebiotic_2-Symbol
Genes (56): GP9, VIPR2, RPLP1, SP2, TMEM100, SERPINB12, LRRC4C, MRPS6, PSAT1, DLL4, MYOZ3, NRXN1, MRPS5, NDUFB8, PTPA, TUBA1C, COP1, RPL27A, RPL37A, IGSF11, PPFIA1, SDK2, TCIRG1, MICOS10, CLGN, LGR6, NTRK3, TNFRSF14, PAPOLA, NFIC, RPS29, DKC1, SEMA3E, GJA1, SCRN3, RPL6, ATF7, KCNMB1, ATN1, USF1, CNTN3, APOA1, SLC22A16, SLC7A7, MAPKAPK3, SERPING1, TAF1D, ZRANB3, GPR68, GATAD2B, OGT, OR8U1, EVI5L, TRIM28, BAHCC1, LGALS2

Column: pone.0168899.s002.xlsx-spleen_-_synbiotic_1-Symbol
Genes (9): NDUFB8, GP9, KCNMB1, PDLIM3, CCDC85A, PAWR, SERPINB12, CAP2, GHRH

Column: pone.0168899.s002.xlsx-spleen_-_synbiotic_2-Symbol
Genes (57): USF1, RPLP1, UBB, SERPING1, COL1A2, MFSD2B, PNRC1, NDUFB8, PDLIM3, G3BP2, OR8U1, IGF1R, CACNB4, RHD, LGR6, ANKRD33B, ADAMTSL1, TCIRG1, MGP, DIO3, ETS1, CNTN3, EPHB3, COPS9, APOA1, TUBA1C, GJA1, RPL27A, RPS29, RPS13, RPL38, OBSCN, FKBP14, RAB11B, TMEM184B, FBXO34, TET3, PAPOLA, PRF1, CCNI, NRXN1, TRIB2, CLIC2, PCDH15, NR2F2, SLC4A1, EVI5L, SHARPIN, LARGE1, BAHCC1, OGT, SP2, TNFRSF14, RNF215, SLC16A2, SPOCK3, GRIA4

Column: pone.0168899.s002.xlsx-large_intestine_-_prebiotic_1-Symbol
Genes (37): CA4, CLC, SLC9A3, MLN, MRPS5, FGF7, PRKG2, ABCG8, HOXC8, VSNL1, CLOCK, ISX, NSA2, PANX2, DNER, CACNA1G, DHRS7C, ADAMTS19, FGG, FNDC5, SLC28A2, SLC37A2, TNXB, PRLH, ALPP, SLC22A4, LMO3, CA7, TMEM252, CNKSR2, UNC93A, SLC26A3, NBN, SAXO2, SLC13A2, AVPR1A, BEST4

Column: pone.0168899.s002.xlsx-large_intestine_-_prebiotic_2-Symbol
Genes (7): BEST4, SFXN1, VWDE, PHF3, CA4, SLC13A2, CLC

Column: pone.0168899.s002.xlsx-large_intestine_-_synbiotic_1-Symbol
Genes (5): PHF3, CA4, SAXO2, PAPOLA, CLC
